Paper: PMC4735741
Source: Rummagene, which extracts columns of genes from supplementary tables. Genes are given as human symbols even where the study used another organism, and not in the table's order.

Column: srep20181-s2.xls-Table_S5-Unnamed_1; srep20181-s2.xls-Table_S5-Unnamed_3
Caption: Supplementary Dataset1
Genes (72): ARX, CA10, CBFA2T3, CBLN1, CDH11, COL12A1, CRMP1, CYP11A1, CYP2E1, DBH, DMRT2, DPP6, DPYSL4, EFS, ELAVL2, ELOA2, EN1, ESRRG, ETV7, EVX2, FAM120A, GCM2, HNF4A, HOXA10, HOXA11, HOXA5, HOXB5, HOXD10, IFITM2, KCNN4, KLK6, LRAT, LRRC4C, MCF2L2, NEFL, NEFM, NETO1, NPBWR1, NPR3, ONECUT1, OR3A1, OVCH1, PAX9, PCDH19, PCDHA1, PCDHA13, PCDHA3, PCDHGA1, PIWIL4, POU3F4, PPDPF, PRSS3, RGS7BP, ROBO2, SEMA6D, SIX6, SLC6A5, SLIT2, SLITRK2, SOHLH1, SPMAP2, SSTR3, TBX19, TBX22, TBX4, TPSB2, ZFPM2, ZIC1, ZIC3, ZNF331, ZNF667, ZNF714

Column: srep20181-s2.xls-Table_S5-Unnamed_6
Caption: Supplementary Dataset1
Genes (69): ARX, CA10, CBFA2T3, CBLN1, CDH11, COL12A1, CRMP1, CYP11A1, CYP2E1, DBH, DMRT2, DPP6, DPYSL4, EFS, ELAVL2, ELOA2, EN1, ESRRG, ETV7, EVX2, FAM120A, GCM2, HNF4A, HOXA10, HOXA11, HOXA5, HOXB5, HOXD10, IFITM2, KCNN4, KLK6, LRAT, LRRC4C, MCF2L2, NEFM, NETO1, NPR3, ONECUT1, OR3A1, OVCH1, PAX9, PCDH19, PCDHA1, PCDHA13, PCDHA3, PCDHGA1, PIWIL4, POU3F4, PPDPF, PRSS3, RGS7BP, ROBO2, SEMA6D, SIX6, SLC6A5, SLIT2, SLITRK2, SOHLH1, SPMAP2, TBX19, TBX22, TBX4, TPSB2, ZFPM2, ZIC1, ZIC3, ZNF331, ZNF667, ZNF714

Column: srep20181-s2.xls-Table_S7-Table_S7_RT-PCR_primers_information
Caption: Supplementary Dataset1
Genes (8): EFS, GAPDH, LRAT, RPL19, SDHA, SLC19A1, TBP, YWHAZ
